Gene lists read by software from the paper's tables and supplementary files (Rummagene). Names were converted to human gene symbols, whatever the organism studied; row order is not kept.

Genes (9): TIMP2, MMP2, CDK2, BCL2, TIMP1, CDK4, CDK10, CDK1, MMP9
Column: dddt-13-2591.nxml--Name
Caption: three times. Primer sequences for detection of mRNA expression were synthesized as shown in **Table 1**  The primers of real-time PCRBaxBcl-2Caspase-3Caspase-9Caspase-8Cytochrome cCDK1CDK2CDK4CDK10MMP2MMP9TIMP1TIMP2β-actin

Paper: PMC6677380
